Paper: PMC6779116
Gene lists read by software from the paper's tables and supplementary files (Rummagene). Names were converted to human gene symbols, whatever the organism studied; row order is not kept.

Column: peerj-07-7872-s001.xlsx-limmaTab_label-genesymbol_1
Caption: limmaTab  Click here for additional data file
Genes (176): ABAT ABCC4 ABHD2 ACLY ACP3 ACSL1 ACSL3 ADI1 AFF3 AGR2 ALDH1A3 ALOX15B AMD1 ANO7 ANXA3 ARFGEF3 ARG2 ARHGEF38 AZGP1 BMPR1B BNIP3 C1orf116 C9orf152 CANT1 CDH1 CFAP69 CIAO2A CLDN3 CNTNAP2 COLEC12 CPB1 CPNE4 CREB3L4 CUX2 CXCR4 DBI DCXR DHCR24 DHTKD1 DMXL1 DPP4 DSC2 DSG2 EFCAB12 ELAPOR1 ENDOD1 EPCAM ERGIC1 ESRP1 FAM3B FASN FBXO25 FKBP5 FOLH1 FOXA1 FUCA1 FXYD3 GALNT7 GCNT2 GGT1 GGTLC1 GLMP GLO1 GLUD1 GMPR GNG4 GNMT GOLM1 GPR160 GRHL2 H2AC6 H2BC12 H2BC21 HOMER2 HOXB13 KLK11 KLK2 KLK3 KLK4 KRT18 LCP1 LMAN1L LRIG1 LUZP2 MAP7 MARCKSL1 MBOAT2 MLPH MPC2 MSMB MTARC1 MYBPC1 MYO5C NAAA NAMPT NCAPD3 NDRG3 NEDD4L NEFH NKX3-1 NPY OR51E2 P4HB PDIA5 PDLIM5 PLA2G2A PLA2G7 PLEKHH1 PLPP1 PLPP5 PMEPA1 PPP3CA PPT1 PRAC1 PRDX4 PRSS8 PTPRN2 PTRHD1 RAB27A RAB3B RBM47 RCAN3 RDH11 RHOU SAT1 SCD SEC11C SERHL2 SERINC5 SERPINA3 SFTPA2 SLC12A2 SLC26A2 SLC2A10 SLC2A12 SLC30A4 SLC35F2 SLC38A11 SLC39A6 SLC44A4 SLC45A3 SLC4A4 SMCO4 SMS SOAT1 SORD SPCS1 SPOCK1 SPON2 STEAP1 STEAP2 STEAP4 STK39 SYT7 TARP THBS4 TM9SF2 TMC5 TMEM178A TMPRSS2 TPD52 TRIB1 TRPM4 TRPM8 TSPAN1 TSPAN13 TSPAN8 UAP1 VIPR1 YIPF1 ZDHHC9 ZG16B ZNF217 ZNF577 ZNF615 ZNF649

Column: peerj-07-7872-s001.xlsx-limmaTab_label-genesymbol_2
Caption: limmaTab  Click here for additional data file
Genes (61): ACTC1 ADAM33 ASS1 ATP1A2 ATP1B1 CAVIN3 CCDC3 CCDC80 CFD CFH CLU CNTFR COL5A3 CRYAB CXCL17 CYP4B1 DCN DPT ECRG4 FBLN5 FHL1 FOLR1 FOXQ1 GATA3 GLIS1 GREM1 GSTM2 GSTM5 HBB HIF3A HSPB6 ID4 KLF5 KRT13 KRT4 LCN12 MUC4 MUSTN1 OLFM4 OSR1 PATE1 PIP PMP22 PRIMA1 PTGDS RAPGEFL1 SBSPON SCGB1A1 SCGB3A1 SEMG1 SEMG2 SLPI SNAI2 SPINK2 TCEAL2 TGFB1I1 TMEM119 TMEM200B TMEM47 TSPAN11 TSPAN18

Column: peerj-07-7872-s001.xlsx-limmaTab_label-genesymbol_3
Caption: limmaTab  Click here for additional data file
Genes (23): ABCC4 ACP3 CDH1 CFD EPCAM FOLR1 FOXA1 HSPB6 KLK2 KLK3 KRT13 MSMB NKX3-1 NPY OLFM4 OR51E2 OSR1 SCGB1A1 SEMG1 SEMG2 SLC45A3 SLPI TARP
